Source: Rummagene, which extracts columns of genes from supplementary tables. Genes are given as human symbols even where the study used another organism, and not in the table's order.

Genes (5): RIPK3 TNFAIP3 RIPK1 CYLD MLKL
Column: v1.xml-Table_1-Necroptotic_factors

Paper: PMC11010659
